Gene lists read by software from the paper's tables and supplementary files (Rummagene). Names were converted to human gene symbols, whatever the organism studied; row order is not kept.

Genes (11): SATB1 SETD7 RAC3 CBX7 TCF4 ARID3A SETBP1 RCOR2 HMGA1 ZHX3 DUSP1
Column: 41065_2021_Article_212.nxml--Gene_symbol
Caption: Compared with the normal bladder tissues, a total of 9**1**  Gene list and coefficientZHX3TCF4SETD7HMGA1RAC3DUSP1SETBP1RCOR2SATB1ARID3ACBX7

Paper: PMC8819906
